Paper: PMC9162506
Source: Rummagene, which extracts columns of genes from supplementary tables. Genes are given as human symbols even where the study used another organism, and not in the table's order.

Column: Table_1.docx-0-Gene
Caption: ERF gene were also detected (exon4 c.911_913delCCT p.S304del). The mutation abundance is 6.4%. The **Supplementary Table 1**  Click here for additional data file
Genes (9): ARHGEF26, DEUP1, DONSON, ERICH6, KRTAP9-6, MUC2, PCDHGA1, TCHH, ZC3H3
